Paper: PMC13716622
Source: Rummagene, which extracts columns of genes from supplementary tables. Genes are given as human symbols even where the study used another organism, and not in the table's order.

Column: Supplementaryfile1.docx-1-Receptor
Genes (5): ABCC3, BCHE, CFB, CXCL2, SERPINE1

Column: Supplementaryfile1.docx-1-Receptor_1
Genes (5): PTGS2, SULT2B1, TEK, TNC, TNNC1
